Paper: PMC8313936
Source: Rummagene, which extracts columns of genes from supplementary tables. Genes are given as human symbols even where the study used another organism, and not in the table's order.

Column: turkjbio-45-235.nxml--DNA_repair-associated_target
Caption: The list of studies conducted on autophagy and DNA repair systemsXPCXPAXPA, PARP1PARP1OGG1MSH2MSH2, MSH6APE1MLH1, MSH2MLH1BRCA2RAD51UVRAGKu70FLNA and RAD51N.D.CHK1
Genes (11): APEX1 BRCA2 CHEK1 MLH1 MSH2 OGG1 PARP1 RAD51 UVRAG XPA XPC
